Source: Rummagene, which extracts columns of genes from supplementary tables. Genes are given as human symbols even where the study used another organism, and not in the table's order.

Genes (1701): AAK1, AARS2, ABCB8, ABCC12, ABCD3, ABHD12B, ABHD13, ABHD4, ABI1, ABI2, ABLIM1, ACACB, ACER2, ACLY, ACOT9, ACP1, ACTR3, ACVR2B, ADAM23, ADAMTS14, ADAMTS4, ADAMTS5, ADAR, ADARB2, ADCY7, ADCYAP1, ADCYAP1R1, ADD2, ADGRF5, ADGRG2, ADGRL3, ADNP, ADNP2, AFF1, AFF2, AFF3, AGBL1, AGBL4, AGFG1, AGO1, AGTPBP1, AICDA, AJAP1, AJUBA, AK4, AKAP13, AKAP9, AKIRIN1, AKIRIN2, AKR1C2, ALDH5A1, ALDH6A1, ALG10, ALG10B, ALG5, ALG6, ALKBH3, ALPK3, AMMECR1L, AMOT, AMOTL2, AMPD3, AMPH, ANAPC1, ANKH, ANKRD13C, ANKRD23, ANKRD33B, ANKRD34C, ANKRD44, ANKRD50, ANKRD52, ANKS1A, ANO6, ANP32B, ANTXR2, AOPEP, AP1G1, AP2S1, AP3M1, AP5M1, APBA1, APBB2, APH1A, APOA5, APOB, AQP11, AQR, AR, ARB2A, ARF1, ARHGAP1, ARHGAP15, ARHGAP19, ARHGAP24, ARHGAP32, ARHGAP44, ARHGEF12, ARHGEF17, ARHGEF37, ARID1B, ARK2C, ARL5C, ARMC6, ARRB1, ARRB2, ARSA, ARSG, ARSJ, AS3MT, ASAH1, ASB1, ASB5, ASB7, ASCC3, ASF1A, ASPH, ASRGL1, ASTN2, ATF6, ATG10, ATG16L1, ATG2B, ATG5, ATMIN, ATP2B1, ATP5MF-PTCD1, ATP6V1H, ATP8B4, ATPSCKMT, ATXN3, ATXN7, AVPI1, B3GALT1, B3GAT2, B3GNT5, B4GALT4, BACE1, BACE2, BAMBI, BBS4, BCL2, BCL2L13, BCL2L2, BEND4, BHLHE22, BID, BKGD, BLOC1S6, BLTP1, BMP10, BMP2, BMP3, BMPR2, BMS1, BMX, BNC2, BNIPL, BPNT2, BRD4, BRD7, BSN, BSND, BTC, BTN2A1, BTN2A2, BTRC, C11orf87, C14orf119, C1QTNF2, C1orf162, C1orf21, C2CD2L, C2orf72, C3orf62, C5orf63, CA12, CA13, CABLES2, CACNA1D, CACNA1E, CACNA2D1, CACNG2, CACNG3, CADM2, CALD1, CALHM1, CALHM5, CALN1, CAMK2N1, CAMKK2, CANX, CAPN7, CARS2, CASP2, CASP9, CATSPER2, CAV1, CAV2, CBARP, CBFA2T2, CBFB, CBL, CBX3, CC2D2B, CCDC172, CCDC198, CCDC50, CCDC91, CCDC9B, CCNJ, CCNT1, CCR2, CD226, CD2AP, CD34, CD4, CD44, CD58, CD59, CDC23, CDC27, CDC42, CDC42BPG, CDC50A, CDC5L, CDC7, CDC73, CDCA7, CDH19, CDH22, CDH3, CDH6, CDH8, CDK1, CDK15, CDK6, CDKN2B, CDRT4, CDS2, CDYL2, CELSR2, CEMP1, CENPC, CENPF, CEP128, CEP68, CEP85L, CFAP107, CFAP58, CGGBP1, CHD2, CHD8, CHMP5, CHRFAM7A, CHRM2, CHRM3, CHRNA2, CHRNA3, CHRNA4, CHRNA7, CHRNB2, CISD1, CITED2, CKAP4, CKM, CLASP2, CLCN2, CLCN3, CLCN5, CLCN6, CLEC16A, CLEC1B, CLOCK, CLSTN2, CMPK2, CMSS1, CMTM4, CNIH4, CNKSR2, CNKSR3, CNNM1, CNNM4, CNOT6, CNOT6L, CNPY2, CNTNAP2, COA4, COIL, COL12A1, COL4A3, COL9A3, COLGALT1, COLQ, COQ6, COX7C, CPD, CPEB4, CPPED1, CRADD, CREBL2, CREBRF, CRP, CRX, CRYZ, CSNK1A1, CSNK1E, CSNK1G1, CTDP1, CTDSP2, CTDSPL2, CTNNA3, CTSO, CTSS, CTTNBP2NL, CUL2, CUL3, CUL4A, CUTA, CXADR, CXCL12, CYB561A3, CYP24A1, CYP2B6, CYP3A5, CYTL1, DACH1, DACT2, DAZAP2, DCAF10, DCAF17, DCAF5, DCAF7, DCANP1, DCHS2, DCP1A, DCP2, DCT, DCTD, DCTN4, DCTN6, DCUN1D1, DCUN1D2, DCUN1D3, DCUN1D4, DCUN1D5, DDI2, DDIAS, DDX19B, DDX50, DEK, DENND2D, DERL1, DFFB, DGCR6L, DGKI, DHX36, DIS3, DKK2, DLC1, DLGAP2, DMD, DMRT2, DMXL1, DNAAF10, DNAAF19, DNAJA1, DNAJA4, DNAJB12, DNAJC18, DNM3, DNMT3A, DOCK2, DOK6, DPP10, DPP8, DRAM2, DRG1, DRGX, DRP2, DST, DUSP19, DYNC1I2, DYRK3, E2F2, EBF1, ECE1, EDAR, EDEM3, EDNRA, EEF1AKMT2, EEIG2, EEPD1, EFHD1, EFHD2, EGFR, EGR1, EGR3, EIF1AD, EIF2B2, EIF2S1, EIF2S2, EIF3A, EIF4E3, ELAC1, ELAVL4, ELK1, ELK4, ELL3, ELP5, EMILIN3, EML1, EML4, ENAH, ENPP1, ENPP2, ENPP4, ENPP5, ENPP6, ENTPD1, ENTPD7, EPHA5, EPHA8, EPM2AIP1, EPN1, EPOR, EPS15, EPS8, EPS8L1, ERBB4, ERGIC2, ERI1, ERICH3, ERO1B, ERP44, ESYT1, ESYT2, ETNK1, ETV3, ETV6, EXOSC2, F2RL1, F5, F9, FAM107B, FAM117B, FAM124A, FAM168A, FAM168B, FAM171B, FAM187A, FAM216B, FAM228B, FAM229B, FAM78B, FANCD2, FAR1, FARP1, FASTKD2, FAT4, FAXC, FBN1, FBXL20, FBXL4, FBXO25, FBXO30, FBXO32, FBXO33, FBXO43, FBXO47, FBXW7, FCGR2A, FCGR2B, FCHSD1, FCRL1, FERMT2, FERRY3, FEZF2, FGD3, FGF5, FGFR1, FIBCD1, FIP1L1, FKBP5, FKBP7, FMNL3, FNBP1L, FNDC10, FOSL2, FOXE1, FOXL1, FOXP1, FOXRED1, FRK, FRMD4A, FRRS1L, FRS2, FSIP1, FTO, FUT9, FZD4, G6PC2, GAB1, GABRA5, GABRB2, GABRG1, GADD45G, GALK2, GALNT12, GALNT7, GAPVD1, GAS7, GATAD2B, GATC, GCC1, GCFC2, GCNT1, GFI1, GFRA1, GGA3, GID8, GIPC3, GJA4, GJA5, GLCCI1, GLDN, GLI2, GLIS3, GLRA3, GLUL, GMPPB, GNA13, GNAI1, GNAQ, GNAS, GNG11, GNL1, GNPAT, GNPTG, GOLGB1, GOLT1B, GOSR1, GPAM, GPAT4, GPATCH2, GPATCH2L, GPC5, GPD2, GPM6A, GPR161, GPR173, GPR180, GPR183, GPR26, GPR34, GPR35, GPR37L1, GPRIN3, GREB1, GRIK3, GRIN2A, GSPT1, GTF2E1, GTF2H5, GTF2I, GTF3C3, GUCY2C, H6PD, HAPLN1, HCFC2, HCN1, HCN3, HDDC2, HDGFL3, HES2, HGF, HGSNAT, HHIP, HIC2, HIGD1A, HIGD2A, HINT3, HK1, HLTF, HLX, HMGA2, HNF4A, HNRNPA1, HOATZ, HOOK1, HOOK3, HOXB9, HOXC11, HOXD13, HPCAL4, HPSE, HRCT1, HRK, HS3ST3B1, HS6ST3, HSD11B1, HSD17B11, HSD17B12, HSDL1, HSF5, HSPE1-MOB4, HTR2B, HYCC2, ICA1L, ICMT, ID1, IDS, IFNE, IGF1, IGF1R, IK, IKBKG, IKZF1, IL17A, IL1R1, IL1RAPL1, IL1RN, IL5RA, IL6R, ILRUN, IMPG1, INPP4A, INSIG1, INSYN2A, INTS3, IP6K3, IPCEF1, IPMK, IQGAP2, IRAK3, IRF4, IRS2, ISCA1, ITFG2, ITGA1, ITGA10, ITGA9, ITGAX, ITGB1BP1, ITGB3BP, ITGB8, ITGBL1, ITIH6, ITM2B, ITPRIPL1, IYD, JADE1, JAK1, JAKMIP2, JAM2, JAM3, JPH2, KAT7, KBTBD11, KBTBD8, KCNA1, KCNA4, KCNC1, KCNJ11, KCNJ14, KCNJ3, KCNK10, KCNK2, KCNK5, KCNMB1, KCNS2, KCNT2, KCTD1, KCTD15, KCTD16, KCTD21, KDM1B, KDM3B, KDM7A, KDSR, KIAA0040, KIAA0319, KIAA0513, KIAA1549, KIAA1958, KIAA2013, KIF27, KIF3B, KIF5A, KIF5B, KIF5C, KIRREL1, KITLG, KLF12, KLF16, KLF6, KLF7, KLHDC7A, KLHDC8A, KLHL1, KLHL12, KLHL20, KLHL4, KMO, KMT2D, KNOP1, KPNA3, KPNB1, KRIT1, KRTAP6-1, KSR2, LACC1, LAMB3, LAMC1, LANCL2, LANCL3, LARP4, LARP4B, LCLAT1, LCOR, LCORL, LDB1, LDLRAD4, LEPROTL1, LGALSL, LHFPL1, LHFPL2, LHFPL6, LHX4, LIG4, LIN28A, LIN7C, LIPH, LLPH, LMAN1, LMBRD2, LMCD1, LMO3, LMO4, LNPEP, LNPK, LONRF1, LONRF3, LPAR3, LPIN1, LPP, LPXN, LRRC1, LRRC14, LRRC28, LRRC38, LRRC40, LRRC49, LRRC59, LRRK2, LRRTM3, LSM3, LTB, LTBP2, LTBP4, LTF, LTN1, LYN, LYNX1, MACF1, MAFB, MAGI1, MAN2A2, MAP10, MAP2K4, MAP2K5, MAP3K2, MAP3K21, MAP3K9, MAP4, MAP4K4, MAP9, MAPK3, MAPT, MARCHF1, MAT1A, MAT2B, MAX, MBD5, MBTD1, MCC, MCM10, MCMDC2, MED22, MED30, MED8, MEF2C, MEGF10, MEIOC, MEIS1, METTL16, METTL24, METTL8, MFAP3L, MFN2, MFRP, MGAT4A, MGAT4C, MGMT, MGST3, MICAL2, MICU1, MICU3, MIER3, MINDY2, MKLN1, MLIP, MLLT1, MLLT3, MMP16, MMP24, MMS22L, MNAT1, MOB1A, MOB3B, MOB4, MOCS2, MON1B, MON2, MORC3, MORF4L2, MPPE1, MRAP2, MRC1, MROH6, MRPL14, MRPL22, MRPL27, MRS2, MS4A6A, MSANTD3-TMEFF1, MSMO1, MSRB1, MTG2, MTMR10, MTMR6, MTMR9, MTNR1B, MTPN, MTR, MTTP, MVB12B, MVD, MYL12A, MYL9, MYO5A, MYOM2, MYOM3, N4BP2, NAA30, NABP1, NANOS2, NAPEPLD, NARS1, NCAPH2, NCBP3, NCDN, NCK2, NCKAP1, NCKAP5, NCOA2, NCOA7, NCS1, NDC1, NDST3, NDUFAF6, NDUFC1, NECAB1, NECTIN3, NEFH, NEU3, NEURL1B, NF1, NFAT5, NFATC2, NFATC3, NFATC4, NFIB, NFS1, NGFR, NHERF1, NHLRC3, NHS, NHSL2, NIPA2, NKRF, NLE1, NLN, NME1, NMT1, NOCT, NOL4L, NOLC1, NOP10, NOX1, NOXRED1, NPLOC4, NPM1, NPR3, NPTX2, NPTXR, NR1H4, NR2F6, NRAS, NREP, NRG3, NSD1, NSFL1C, NSUN3, NSUN4, NTAQ1, NTM, NTN1, NTSR1, NTSR2, NUBPL, NUDT10, NUDT12, NUDT3, NUDT7, NUFIP2, NUGGC, NUS1, NXN, NXPE3, NXPH3, OCIAD1, ODAM, ODAPH, OGN, OLFML2A, OLR1, OMD, ONECUT2, OPRK1, OSBPL3, OTOR, OTP, OTUD4, PABIR2, PAFAH1B1, PAFAH1B2, PAK2, PAK3, PAK5, PALS1, PANX1, PARD6B, PARVG, PATL1, PAX1, PBLD, PBX1, PCDH10, PCDH19, PCDHB15, PCDHGA1, PCDHGA10, PCDHGA11, PCDHGA12, PCDHGA2, PCDHGA3, PCDHGA4, PCDHGA5, PCDHGA6, PCDHGA7, PCDHGA8, PCDHGA9, PCDHGB1, PCDHGB2, PCDHGB3, PCDHGB4, PCDHGB6, PCDHGB7, PCDHGC3, PCDHGC4, PCDHGC5, PCLO, PDCD6, PDE3A, PDE4A, PDE8B, PDHB, PDHX, PDK3, PDXDC1, PELI3, PELO, PEX19, PEX26, PFKFB2, PFKM, PGR, PHACTR2, PHB2, PHC1, PHF14, PHF2, PHF20, PHF20L1, PHF21B, PHF5A, PHF6, PHLDA3, PHYHIP, PI15, PI4K2B, PI4KB, PIGG, PIGK, PIGP, PIGQ, PIGS, PIGZ, PIK3CB, PIK3CG, PIK3R6, PIP4K2A, PITPNA, PITPNB, PJA2, PJVK, PKP1, PLA2G2F, PLA2G7, PLAA, PLEK, PLXDC1, PMAIP1, PODNL1, PODXL, POFUT3, POGZ, POLR3H, POP1, POPDC2, POT1, POU1F1, POU2F1, PPARA, PPARGC1A, PPARGC1B, PPCDC, PPFIBP2, PPHLN1, PPIG, PPIP5K2, PPM1F, PPM1H, PPM1K, PPP1R15B, PPP1R37, PPP1R3B, PPP1R3C, PPP1R9A, PPP2R2A, PPP2R5E, PPP3CA, PPP3CB, PPP4R4, PPP6C, PPP6R3, PRCC, PRDM13, PRDM16, PREPL, PREX2, PRKAA2, PRKCE, PRKCI, PRKCQ, PRKRA, PRMT6, PRND, PROSER2, PRPF40A, PRPH2, PRR13, PRR14L, PRSS35, PSD3, PSD4, PSEN2, PSMA7, PSMD13, PSME3, PSMG1, PSPC1, PTCD1, PTCH1, PTDSS2, PTF1A, PTGER2, PTGFR, PTGIS, PTPRC, PURA, PUS3, PUS7, PUS7L, PXMP4, PXN, PXYLP1, PYGM, QRSL1, RAB11B, RAB11FIP2, RAB13, RAB18, RAB22A, RAB23, RAB30, RAB33B, RAB3C, RAB3IP, RAB7A, RABEP1, RABGAP1L, RABL6, RAC1, RAD23B, RADX, RALB, RALGAPA2, RALGAPB, RAP2A, RAPGEF3, RAPGEF5, RARG, RASA1, RASGRF1, RASGRF2, RASL10B, RAVER2, RBFOX2, RBM27, RBM28, RBM33, RBM48, RBMS2, RBMS3, RBP2, RBSN, RCC2, RCN2, REEP2, RETN, RETREG1, RETREG2, RFFL, RFT1, RIC3, RICTOR, RIMKLB, RIMS3, RITA1, RLIM, RNF133, RNF138, RNF149, RNF150, RNF151, RNF152, RNF170, RNF20, RNF217, RNF44, RNGTT, RNMT, ROBO1, ROBO2, ROR1, RP9, RPE, RPGRIP1L, RPRD1A, RPS6KA3, RPS6KA5, RPS9, RREB1, RRP12, RRP15, RSPO2, RTL3, RTL4, RUNX1T1, RWDD4, S1PR3, S1PR5, SAMD4A, SAMD5, SAMHD1, SAP30L, SARM1, SASH1, SCAMP1, SCAMP5, SCN9A, SCP2, SCUBE2, SDC2, SDC4, SDHAF2, SDHAF3, SDR39U1, SDR9C7, SEC22A, SEC23A, SEC23IP, SEC24A, SEC24D, SEC61A2, SEC62, SEC63, SEL1L, SELENOI, SEMA3A, SEMA3C, SENP2, SENP6, SENP7, SENP8, SERPINB5, SERPINC1, SERPINE1, SERPING1, SERTAD2, SETD2, SEZ6, SFXN1, SGCB, SH2D4B, SH3BP5, SH3PXD2A, SH3TC2, SHC1, SHC3, SHISA4, SHLD2, SHOC2, SHROOM2, SHROOM4, SIK1, SIRAL1, SIRAL2, SIRT5, SIT1, SIX2, SKA2, SKA3, SKP1, SLAIN2, SLAMF8, SLC16A10, SLC16A14, SLC16A7, SLC1A2, SLC22A3, SLC24A2, SLC25A29, SLC25A31, SLC25A42, SLC25A53, SLC26A1, SLC26A11, SLC26A4, SLC29A4, SLC2A12, SLC2A13, SLC2A5, SLC30A5, SLC30A8, SLC30A9, SLC35A5, SLC35B3, SLC35B4, SLC35C1, SLC38A11, SLC38A12, SLC39A10, SLC39A8, SLC43A2, SLC44A1, SLC44A5, SLC45A3, SLC46A1, SLC4A7, SLC5A12, SLC5A3, SLC60A1, SLC66A1, SLC6A5, SLC71A2, SLC7A1, SLC7A11, SLC7A6OS, SLC8A1, SLC9A1, SLC9A7, SLCO3A1, SLCO5A1, SLMAP, SLX4IP, SMAD2, SMAD5, SMARCC1, SMARCE1, SMIM12, SMLR1, SMUG1, SMURF1, SNAPC2, SNUPN, SNX16, SNX19, SNX2, SNX30, SOBP, SOCS4, SOCS5, SORCS2, SOS1, SOS2, SOX11, SOX2, SOX4, SP4, SP6, SPA17, SPAST, SPATA13, SPATA6, SPCS3, SPIN4, SPMIP4, SPMIP7, SPOCK1, SPOCK2, SPOP, SPPL3, SPRED1, SPRY1, SPRY3, SPTLC2, SPTY2D1, SRCAP, SREK1, SREK1IP1, SRI, SRP72, SRPRA, SRRM2, SRRM4, SRSF1, SS18L1, SSBP2, SSC5D, SSH1, SSH3, SSR1, SSX2, SSX2B, ST3GAL2, ST3GAL3, ST3GAL5, ST6GAL2, ST6GALNAC3, ST6GALNAC6, ST8SIA3, STARD4, STAT1, STAU1, STEAP3, STEAP4, STIM2, STK38, STMN2, STRA6, STRAP, STRN, STT3B, STUM, STX2, STX3, STX7, STXBP5, STYX, SUB1, SUCO, SUMO1, SUSD1, SUSD6, SV2B, SYAP1, SYK, SYP, SYTL2, TAC1, TAF1D, TAF3, TAL1, TAL2, TANC2, TANGO6, TAP1, TARDBP, TBC1D16, TBC1D19, TBC1D20, TBC1D5, TBC1D9, TBCEL, TBL1XR1, TBX18, TBX5, TCEA2, TCF12, TCF4, TCF7, TCOF1, TDRKH, TEC, TECPR2, TEDDM1, TEF, TENT4B, TERF2IP, TET1, TGM2, TGM4, THBS2, THRB, THSD7A, TIA1, TIFAB, TIGD2, TLCD5, TLE3, TLK2, TM2D2, TM4SF5, TMCC1, TMED8, TMEFF1, TMEFF2, TMEM106B, TMEM107, TMEM109, TMEM11, TMEM167A, TMEM170A, TMEM170B, TMEM177, TMEM178B, TMEM181, TMEM182, TMEM200C, TMEM208, TMEM218, TMEM26, TMEM42, TMEM47, TMEM59, TMEM87B, TMPPE, TMPRSS11D, TMPRSS11E, TMSB10, TMX3, TMX4, TNC, TNFAIP8, TNFRSF13C, TNFRSF19, TNIK, TNK1, TNKS, TNKS2, TNN, TNNI1, TNRC6A, TNRC6B, TNS3, TOMM70, TOP2A, TOP2B, TOP6BL, TOR1A, TOR1AIP2, TOX3, TP53AIP1, TP73, TPCN2, TPD52, TPH1, TPM3, TPPP, TPRN, TRABD2B, TRAF1, TRAF3, TRAK2, TRAM1L1, TRAPPC11, TRAPPC13, TREH, TRIM25, TRIM44, TRIM67, TRIM9, TRIP11, TRIP12, TRMT9B, TRPM3, TRPM8, TRPV2, TSC1, TSGA10, TSHR, TSHZ1, TSHZ2, TSLIG1, TSPAN11, TSPAN14, TSPAN17, TSPAN9, TTBK1, TTBK2, TTC1, TTC33, TTC39B, TTC9, TTF2, TTLL12, TTLL2, TTPAL, TUBAL3, TUBE1, TUSC1, TVP23C-CDRT4, TXNDC2, TYRO3, TYRP1, U2SURP, UACA, UBA2, UBA6, UBAC2, UBASH3B, UBE2E3, UBE2H, UBE2QL1, UBE2W, UBFD1, UBN2, UBR1, UBR2, UBXN10, UBXN7, UCK1, UCKL1, UFM1, UFSP2, UHMK1, ULK2, UMAD1, UNC13C, UNC13D, UNC5B, UNC5C, URM1, USF3, USP1, USP14, USP28, USP37, USP46, USP49, USP6, USP6NL, USP9X, UTP6, VAMP4, VAPB, VASH1, VASH2, VAT1L, VDAC1, VGLL2, VPS13B, VPS37C, VPS39, VPS53, VSIG10, VTI1A, VTI1B, VWA5A, WARS2, WASF2, WDCP, WDFY1, WDFY2, WDR13, WDR33, WDR36, WDR59, WDR5B, WDR72, WDR77, WNK3, WNT10B, WNT3A, WSB1, WT1, WWTR1, XKR4, XPO4, YAF2, YIF1B, YIPF6, YLPM1, YME1L1, YY1, ZBED2, ZBTB21, ZBTB25, ZBTB34, ZBTB39, ZBTB40, ZBTB44, ZBTB47, ZBTB7B, ZBTB8B, ZC2HC1A, ZC3H10, ZC3H12B, ZC3H6, ZC3H8, ZC3HC1, ZCCHC14, ZCCHC17, ZCCHC2, ZDHHC14, ZDHHC17, ZDHHC21, ZEB1, ZEB2, ZFAND4, ZFAND5, ZFP28, ZFP91, ZIC1, ZIC4, ZIK1, ZKSCAN8, ZMAT4, ZMYM3, ZNF106, ZNF24, ZNF256, ZNF286A, ZNF3, ZNF384, ZNF398, ZNF423, ZNF436, ZNF451, ZNF462, ZNF488, ZNF500, ZNF507, ZNF592, ZNF597, ZNF608, ZNF609, ZNF641, ZNF644, ZNF652, ZNF654, ZNF655, ZNF667, ZNF704, ZNF706, ZNF740, ZNF76, ZNF790, ZNF8, ZNF800, ZNF827, ZNF831, ZNF879, ZSCAN12, ZSCAN29, ZSWIM1, ZSWIM7, ZYG11B
Column: pyac004_suppl_supplementary_table_s3.xlsx-TargetScanHuman_8_0-Ortholog_of_target_gene
Caption: owing to its higher predictive scores and effects on regulatory factors of addiction-related proteins (**supplementary Table 3**)  Click here for additional data file

Paper: PMC9154238
